Paper: PMC8216193
Source: Rummagene, which extracts columns of genes from supplementary tables. Genes are given as human symbols even where the study used another organism, and not in the table's order.

Column: KEPI_16_1827703.nxml--Sample_ID
Caption: Sample information on the 11 breast tissue samples is presented in **Table 1**  Sample information for the 11 beast tissue samples in this studyK1K2K3AN1AN2AN3AN4T1T2T3T4
Genes (6): CD4 KRT1 KRT3 PAX6 SLC25A5 TRIM44
